Paper: PMC10349149 (part 1 of 2)
Gene lists read by software from the paper's tables and supplementary files (Rummagene). Names were converted to human gene symbols, whatever the organism studied; row order is not kept.

Column: 41392_2023_1556_MOESM2_ESM.xls-IgG_vs_S-RBD_2h-_ID
Caption: S-RBD for 2-hour (acute exposure) or 24-hour (prolonged exposure). As seen in Supplementary Fig. 9–**1**  Supplementary Table 1
Genes (1846): AAMDC, AARSD1, AASS, ABCA6, ABCC2, ABCG2, ABHD2, ABI3BP, ACACA, ACACB, ACADS, ACER2, ACOT1, ADAMTS18, ADAMTS6, ADAMTS9, ADAMTSL1, ADAT1, ADCK5, ADCY6, ADCY7, ADGRA2, ADGRG6, ADGRL2, ADIRF, ADISSP, AFAP1, AFDN, AFF1, AFF4, AGO2, AGPAT2, AHCYL2, AHNAK, AHNAK2, AHR, AHRR, AKAP11, AKAP12, AKAP13, AKAP9, AKR1B10, AKR7A2, ALDH1A2, ALDH1L2, ALDOA, ALG10B, ALKBH7, ALMS1, ALPK3, ALYREF, AMER1, AMT, ANAPC1, ANAPC11, ANAPC15, ANK3, ANKIB1, ANKRD11, ANKRD12, ANKRD17, ANKRD20A1, ANKRD26, ANKRD33B, ANKRD36, ANKRD36C, ANKRD44, ANKRD50, ANO6, ANO8, ANP32B, ANTKMT, AP1S3, AP2S1, APAF1, APBB2, APC, APRT, AQR, AREL1, ARF5, ARFGEF1, ARFGEF2, ARFGEF3, ARHGAP11A, ARHGAP11B, ARHGAP21, ARHGAP31, ARHGAP32, ARHGAP5, ARHGEF10, ARHGEF11, ARHGEF12, ARHGEF17, ARHGEF6, ARID1A, ARID1B, ARID2, ARID4B, ARL10, ARL2, ARL3, ARL9, ARPC3, ARPC4, ASAH2, ASAP1, ASAP2, ASGR1, ASH1L, ASPM, ASPSCR1, ASXL2, ATAD2, ATAD2B, ATAD5, ATF7, ATM, ATOH8, ATOSA, ATOX1, ATP10D, ATP11A, ATP13A3, ATP2B4, ATP5F1D, ATP5F1E, ATP5IF1, ATP5MC1, ATP5MC2, ATP5ME, ATP5MF, ATP5MG, ATP5MJ, ATP5MK, ATP5PD, ATP5PF, ATP5PO, ATP6V0E1, ATP6V1F, ATP7A, ATP7B, ATP8B1, ATP9A, ATRX, ATXN1, ATXN1L, AURKAIP1, AXIN2, B3GALNT2, B3GAT3, B3GNT9, B4GALT6, BACC1, BAD, BAG1, BAHCC1, BANF1, BAX, BAZ1B, BAZ2A, BAZ2B, BBLN, BBS10, BBS4, BBX, BCAP31, BCL7C, BCL9, BCL9L, BDP1, BEX3, BICRAL, BIRC6, BLOC1S1, BLTP1, BLTP3A, BLVRB, BMP2K, BMPR2, BOD1L1, BOP1, BORCS6, BPTF, BRCA1, BRCA2, BRD10, BRI3, BRMS1, BRPF3, BRWD3, BST2, BTAF1, BTBD19, BTBD7, BTF3, BUD23, BUD31, C11orf96, C11orf98, C12orf57, C19orf25, C19orf53, C1orf122, C2CD4B, C8orf82, C8orf88, C9orf72, CA12, CACNA2D4, CACNG8, CALCRL, CAMSAP2, CAPG, CAPS, CASP8AP2, CASTOR2, CBL, CBR3, CCDC107, CCDC12, CCDC124, CCDC142, CCDC144A, CCDC167, CCDC186, CCDC28A, CCDC28B, CCDC85A, CCDC85B, CCDC88A, CCDC88B, CCDC93, CCM2, CCNE2, CCNK, CCNQ, CCS, CD109, CD320, CD63, CD79B, CD81, CD93, CD99, CDC26, CDC34, CDC42BPA, CDC42BPB, CDC42EP2, CDC42EP5, CDK12, CDK19, CDK2AP2, CDKL1, CDKL5, CEBPB, CELF2, CELSR1, CELSR2, CENPF, CENPI, CENPV, CENPW, CENPX, CEP135, CEP170, CEP192, CEP295, CEP350, CEP85L, CERS1, CERS6, CETN2, CETN3, CFAP58, CFDP1, CGNL1, CHCHD1, CHCHD10, CHCHD2, CHCHD5, CHD1, CHD2, CHD6, CHD7, CHD8, CHD9, CHLSN, CHM, CHMP2A, CHMP6, CHSY3, CIAO2B, CIB1, CIDEA, CINP, CISD1, CISD3, CIT, CKAP5, CLCN5, CLEC11A, CLEC2B, CLIP1, CLMB, CLN3, CLOCK, CLSPN, CLTA, CLTB, CMC1, CMC4, CMIP, CNTNAP1, CNTNAP3C, CNTRL, COA3, COA6, COL27A1, COL4A1, COL4A5, COMMD1, COMMD4, COMMD6, COMMD7, COPE, COPRS, COPS9, COPZ2, COQ4, COX14, COX16, COX4I1, COX5A, COX5B, COX6A1, COX6B1, COX6C, COX7A1, COX7A2, COX7B, COX7C, COX8A, COXFA4, CPEB4, CPLANE1, CRACD, CRAMP1, CREB3L4, CREB5, CREBBP, CRIM1, CRYBG3, CSKMT, CSNK2A3, CSNK2B, CST2, CST3, CTNND1, CTSF, CTU1, CUEDC2, CUTA, CYBA, CYSTM1, DAD1, DAGLA, DBI, DBT, DCAF1, DCHS1, DCLRE1A, DCTN3, DCTPP1, DCXR, DDR2, DDRGK1, DEMA1, DENND1B, DENND4A, DENND4C, DENND5A, DEPDC5, DGCR6, DGCR6L, DHRS3, DHRS4, DHRS4L2, DICER1, DIP2A, DIP2B, DIXDC1, DLG5, DMAC1, DMAP1, DMXL1, DMXL2, DNAH1, DNAJC13, DNAJC17, DNAJC25-GNG10, DNASE1, DNHD1, DNLZ, DNPH1, DOCK1, DOCK10, DOCK4, DOCK5, DOCK7, DOCK9, DOP1A, DOP1B, DPCD, DPM2, DPM3, DPP4, DPP8, DPY30, DRAP1, DST, DTYMK, DUS2, DUSP23, DYNC1H1, DYNC2H1, DYNLRB1, E2F7, E2F8, EBP, EBPL, ECHS1, ECI1, ECSIT, EDA2R, EDEM3, EDF1, EDRF1, EEF1AKMT4, EEF1B2, EEF1D, EFNA4, EFNA5, EFR3A, EGFR, EID3, EIF1AY, EIF2AK3, EIF3G, EIF3K, EIF3M, EIF4EBP1, EIF4G3, ELF1, ELOB, ELOF1, EMC9, EMILIN2, EML1, EMP3, EMSY, ENAH, ENDOG, ENKD1, ENTPD5, ENTPD7, EOLA1, EP300, EP400, EPB41L2, EPB41L4A, EPC1, EPG5, ERAP1, ERBIN, ERC1, ERCC4, ERCC6L2, ERV3-1, ESPL1, ETFB, EVA1B, EVC, EXOSC4, EXOSC5, EXOSC7, F12, FAAP20, FABP5, FAHD2B, FAM131B, FAM13B, FAM167B, FAM174A, FAM174C, FAM193A, FAM229B, FAM50A, FAM86B2, FAM89B, FAN1, FAT4, FAU, FBL, FBN1, FBXL13, FBXL14, FBXL15, FBXL18, FBXO11, FBXW8, FDX1, FDX2, FDXR, FER, FERMT1, FGD6, FGF14, FIBP, FILIP1L, FIS1, FKBP2, FKBP3, FKBP8, FKBPL, FKTN, FLT1, FMC1, FMNL2, FN1, FN3K, FNDC3A, FNIP2, FOXN3, FRMD3, FRS2, FRYL, FSIP1, FTH1, FTL, FUOM, FXN, FXYD5, FYCO1, G0S2, GAB1, GABARAP, GABBR1, GABRE, GADD45GIP1, GALK1, GAMT, GAPDHS, GARRE1, GCC2, GCOM1, GCSH, GEMIN6, GEMIN7, GIPC1, GLRX2, GMDS, GMFG, GMPR, GNB2, GNG11, GNG5, GNL3L, GNPTAB, GOLIM4, GPAM, GPATCH2L, GPATCH3, GPATCH8, GPS2, GPX1, GPX4, GRAMD1B, GSDMD, GSE1, GSTM3, GSTO1, GSTP1, GSTZ1, GTF2A2, GTF2H5, GTF3C6, GUCY1A2, GUK1, H1-10, H1-2, H2AC20, H2AJ, H2BC9, HAGHL, HASPIN, HAUS7, HCFC1R1, HDAC4, HDAC9, HDDC3, HDGFL2, HEATR5A, HEATR5B, HEBP2, HECTD1, HECTD4, HECW2, HEG1, HELZ, HERC1, HERC2, HERC3, HIGD2A, HIKESHI, HINT2, HIP1, HIPK1, HIPK2, HIVEP1, HIVEP2, HIVEP3, HLA-A, HLA-B, HLA-DPB1, HMBS, HMCN1, HMGN2, HMGN3, HOMER1, HOMER3, HRAS, HSD17B10, HSPB1, HSPBP1, HSPE1, HSPG2, HTR1B, HUWE1, HYI, ICAM3, ICE1, ID1, IFI27, IFI27L1, IFI27L2, IFI6, IFITM3, IFT25, IFT43, IFTAP, IGF2BP3, IGF2R, IGFBP6, IGFLR1, IKZF4, IL18BP, IL1R1, IL31RA, IL32, IL6ST, IL7R, INAFM1, INCENP, INKA1, INPP4B, INSYN2B, INVS, IPO7, IQGAP1, IQGAP3, IRAK3, IREB2, ISG15, ISG20, ISOC2, ITGA2, ITGAE, ITGAV, ITGB1BP1, ITGB3, ITGBL1, ITPA, ITPR2, ITPR3, ITSN2, JMJD1C, JMJD4, JMY, JOSD2, JPT1, JRK, JTB, JUND, KALRN, KANK1, KAT6A, KAT6B, KCNJ2, KCNN3, KDM1B, KDM2A, KDM3B, KDM6B, KDR, KHK, KIAA0586, KIAA1217, KIAA1549, KIAA1549L, KIAA1671, KIAA1958, KIDINS220, KIF14, KIF16B, KIF20B, KIF21A, KIF21B, KIF24, KIF27, KIF3A, KIF5B, KIRREL1, KLF12, KLF13, KLF7, KLHL11, KLHL20, KLHL27, KLHL8, KMT2A, KMT2B, KMT2C, KMT2D, KMT2E, KNL1, KPTN, KRABD1, KREMEN1, KRIT1, KRT18, KRTCAP2, KSR2, LAGE3, LAMA3, LAMA5, LAMC1, LAMTOR2, LAMTOR4, LATS2, LDLR, LDLRAD2, LENG8, LGALS1, LGALS9, LHX4, LIFR, LIN37, LIN7B, LMAN2, LMLN, LMO7, LMTK2, LOC102723553, LOC122455342, LONRF3, LPCAT3, LPGAT1, LRBA, LRIG3, LRP1, LRP4, LRP6, LRRC37A2, LRRC45, LRRC8B, LRRK1, LSM3, LSM4, LSM5, LSM7, LSM8, LTBP2, LUZP1, LY6E, LY6G5C, LY75, LY96, LYSET, LYSMD2, LYST, MACF1, MACROD1, MAD1L1, MAGED4, MAGI1, MAGI3, MAGOHB, MALSU1, MAMDC4, MAML2, MAML3, MAN1A1, MAN1A2, MAN2A1, MAN2A2, MANEA, MANF, MAP1LC3A, MAP2K2, MAP3K1, MAPK12, MARCKS, MARF1, MAST4, MBD5, MBLAC1, MCRIP1, MCRIP2, MDC1, MDH2, MDK, MDN1, MEA1, MED1, MED12, MED13L, MED14, MED27, METRN, METTL18, METTL26, METTL5, MFAP3, MGA, MGMT, MGP, MIB1, MICAL2, MICAL3, MICOS10, MICOS13, MID2, MIEN1, MIF, MIIP, MINAR1, MINDY2, MIS18BP1, MISO1, MIX23, MKI67, MKKS, MLIP, MLST8, MMAB, MME, MMP24, MMRN1, MNMIP1, MORN2, MORN3, MOSPD3, MPDZ, MPG, MPHOSPH9, MPND, MPST, MRC1, MRPL11, MRPL12, MRPL14, MRPL2, MRPL20, MRPL21, MRPL23, MRPL24, MRPL27, MRPL28, MRPL33, MRPL40, MRPL41, MRPL47, MRPL48, MRPL51, MRPL52, MRPL53, MRPL54, MRPL55, MRPS12, MRPS17, MRPS18A, MRPS18C, MRPS21, MRPS24, MRPS28, MRPS34, MRPS6, MSN, MSRA, MSRB2, MT1E, MT1M, MT1X, MT2A, MTCL1, MTCL2, MTF1, MTG1, MTOR, MTRES1, MVB12A, MVD, MYCBP2, MYDGF, MYH10, MYL6, MYL6B, MYL9, MYLK4, MYO10, MYO1E, MYO5A, MYO9A, MYOF, MYRF, MYSM1, MZT2A, MZT2B, N4BP2, NAA10, NAA38, NACAD, NANS, NAT14, NAV1, NAV2, NAV3, NAXE, NBEA, NBEAL1, NBPF12, NBPF26, NCAPD3, NCAPH2, NCKAP5, NCOA1, NCOA2, NCOA3, NCOR1, NCR3LG1, NDUFA1, NDUFA11, NDUFA13, NDUFA2, NDUFA3, NDUFA6, NDUFA8, NDUFAB1, NDUFAF4, NDUFAF8, NDUFB1, NDUFB10, NDUFB11, NDUFB2, NDUFB5, NDUFB6, NDUFB7, NDUFB8, NDUFB9, NDUFC1, NDUFC2, NDUFS3, NDUFS4, NDUFS5, NDUFS6, NDUFS7, NDUFS8, NDUFV1, NEDD8, NELFE, NENF, NEU3, NF1, NFAT5, NFATC2, NFKBIE, NHLRC1, NHP2, NHSL2, NIBAN1, NICN1, NICOL1, NID1, NID2, NIN, NIPAL2, NIPBL, NKTR, NLGN1, NMB, NME1, NME1-NME2, NME2, NME3, NNMT, NOC4L, NOL3, NOP10, NOP53, NOS1AP, NOSIP, NOTCH2, NPHP1, NPHP3, NPIPA3, NPIPB12, NPIPB5, NPM3, NR1H3, NR2C2, NR2F6, NRBP2, NRG3, NRGN, NRIP1, NRXN3, NSD1, NSD2, NSMCE1, NSUN5, NT5C, NTHL1, NTMT1, NTPCR, NUBP2, NUDC, NUDT1, NUDT14, NUDT16L1, NUDT18, NUDT2, NUDT22, NUDT8, NUP153, NUP160, NUPR1, OAS3, OBSCN, OCEL1, OCIAD2, OLAH, OPN1SW, ORMDL2, OSBPL11, OSBPL8, OST4, OTUD1, OTUD4, OVCA2, P2RY1, P2RY11, PABPC1L, PACSIN3, PAFAH1B3, PAM16, PAOX, PARD3B, PARP14, PARP4, PATL1, PAXX, PBDC1, PBX1, PCDH17, PCDHAC2, PCDHGA11, PCDHGA8, PCDHGB4, PCDHGB7, PCF11, PCNT, PCNX1, PDE10A, PDPK1, PDPR, PEAK1, PEAR1, PEG10, PES1, PET100, PEX16, PEX39, PFDN4, PFDN5, PFN1, PGAP3, PGLS, PHC3, PHEX, PHF2, PHF3, PHF6, PHF8, PHLDA3, PHLPP2, PHPT1, PHYH, PHYHIP, PIERCE1, PIEZO2, PIH1D1, PIK3C2A, PIK3CG, PIK3R1, PIKFYVE, PIN1, PIN4, PITPNM2, PITPNM3, PJA2, PKD1, PKHD1L1, PKN1, PLCXD3, PLEC, PLEKHA5, PLEKHG1, PLEKHG2, PLEKHJ1, PLEKHM3, PLLP, PLPP2, PLXNA1, PLXNA2, PLXNA3, PLXNA4, PMF1, PMVK, PODXL, POFUT4, POLE4, POLK, POLR2A, POLR2F, POLR2I, POLR2J, POLR2J3, POLR2L, POLR3K, POMK, POMP, POMZP3, POP5, POP7, POU2F1, POU4F1, PPAN, PPFIA1, PPFIA3, PPFIBP1, PPIB, PPIP5K1, PPP1R12A, PPP1R14B, PPP1R16B, PPP1R35, PPP1R7, PPP4C, PRADC1, PRDM10, PRDM2, PRDM8, PRDX1, PRDX4, PRDX5, PRICKLE2, PRKCA, PRKCE, PRKDC, PROSER3, PRR11, PRR14L, PRR29, PRR5, PRR7, PRRC2C, PRSS3, PRTG, PSD3, PSENEN, PSMA2, PSMA4, PSMA5, PSMA7, PSMB1, PSMB10, PSMB3, PSMB4, PSMB6, PSMB9, PSMC5, PSMD13, PSMD9, PSME1, PSME2, PSMG3, PSTK, PTAR1, PTDSS2, PTGES2, PTGIR, PTMS, PTOV1, PTPN11, PTPN13, PTPN14, PTPRB, PTPRF, PTPRG, PTPRM, PTPRS, PTRHD1, PTTG1, PUS10, PXDN, PYCARD, PYGO1, QSER1, R3HCC1, R3HDM2, RAB30, RAB32, RAB34, RAB5IF, RABAC1, RAD50, RAD54L2, RAET1G, RAI1, RALGAPA1, RALGAPA2, RAMP2, RANBP1, RANGRF, RAPGEF1, RAPGEF2, RAPGEF5, RAPGEF6, RAPH1, RASAL2, RASSF7, RASSF8, RBBP6, RBIS, RBL2, RBM12B, RBM15, RBM42, RBPMS, RBX1, RC3H2, RCN3, REEP6, REL, RELL1, REV3L, RFNG, RFXANK, RGCC, RGL4, RGPD4, RGPD5, RGPD8, RGS7BP, RHBDD3, RHEBL1, RHOC, RHOD, RIC1, RICTOR, RIN1, RNASE1, RNASEH2A, RNASEH2C, RNASEK, RNF113A, RNF144A, RNF169, RNF181, RNF208, RNF213, RNF44, ROBO3, ROCK1, ROCK2, ROM1, ROMO1, RORA, RPL11, RPL13, RPL13A, RPL17, RPL17-C18orf32, RPL18, RPL18A, RPL19, RPL21, RPL22, RPL22L1, RPL23, RPL23A, RPL24, RPL27, RPL27A, RPL28, RPL29, RPL30, RPL31, RPL32, RPL34, RPL35, RPL35A, RPL36, RPL36A, RPL36AL, RPL37, RPL37A, RPL38, RPL39, RPL39L, RPL41, RPL7, RPL8, RPL9, RPLP1, RPLP2, RPP25L, RPS10, RPS10-NUDT3, RPS11, RPS12, RPS13, RPS14, RPS15, RPS15A, RPS16, RPS17, RPS18, RPS19, RPS19BP1, RPS20, RPS21, RPS23, RPS24, RPS25, RPS26, RPS27, RPS27A, RPS28, RPS29, RPS3, RPS3A, RPS4Y1, RPS5, RPS6KA3, RPS8, RPS9, RPSA, RPUSD1, RREB1, RRP1, RRP36, RRP7A, RSF1, RTL6, RTN4IP1, RTRAF, RWDD1, S100A10, S100A11, S100A13, S100A16, S100A6, S1PR3, SAC3D1, SACS, SAMD10, SAMD4B, SAMD9, SAMD9L, SAP30, SARM1, SARNP, SASH1, SAT2, SATB1, SBF2, SCAND1, SCML2, SCN8A, SCRN1, SDF2L1, SDSL, SEC11C, SEC16B, SEC24B, SEC31B, SEC61B, SEC61G, SECISBP2L, SELE, SELENOH, SELENOM, SELENOW, SEM1, SEMA4G, SEPTIN11, SERF2, SERGEF, SERPINB6, SERTAD1, SETD1B, SETD2, SETD5, SETD7, SETX, SF3B5, SF3B6, SGF29, SH3BGRL3, SH3TC2, SHANK1, SHANK3, SHPRH, SHROOM4, SIGIRR, SIL1, SIPA1L1, SIPA1L3, SKIC3, SLC12A6, SLC23A2, SLC25A33, SLC26A1, SLC27A5, SLC33A2, SLC36A1, SLC39A10, SLC39A4, SLC46A1, SLC4A7, SLC4A8, SLC6A6, SLC7A1, SLC7A11, SLFN13, SLFN5, SLIRP, SLIT2, SLX4, SLX9, SMAD1, SMAD9, SMARCC2, SMC1A, SMC2, SMC4, SMC5, SMCHD1, SMCR8, SMDT1, SMG1, SMIM29, SNCG, SNED1, SNF8, SNRNP200, SNRNP25, SNRPB, SNRPC, SNRPD1, SNRPD2, SNRPE, SNRPF, SNTA1, SNX13, SNX22, SNX29, SOCS7, SOD1, SON, SORT1, SOS1, SOX18, SPACDR, SPAG7, SPAG9, SPATA13, SPATA24, SPATA6L, SPATC1L, SPC24, SPEN, SPESP1, SPG11, SPINT1, SPRED2, SPRN, SPRY3, SPTBN1, SRA1, SRCAP, SRGAP1, SRGAP2B, SRM, SRRD, SRRM2, SS18L2, SSH1, SSNA1, SSR4, SSU72, ST20-MTHFS, ST3GAL1, ST6GALNAC6, STAG3, STAP2, STARD10, STARD9, STAT2, STC1, STIL, STK32C, STK36, STMP1, STRIP2, STRN, STUB1, STX17, STX8, SUMO1, SURF1, SURF2, SVBP, SVIL, SWI5, SYNC, SYNE1, SYNE2, SYNE3, SYNGAP1, SYNJ1, TACC1, TAF1, TAF4B, TALDO1, TANC1, TAOK1, TAOK3, TASOR2, TBC1D2B, TBCA, TBCK, TCERG1, TCF12, TCF20, TCF4, TCP11L2, TEAD1, TEDC1, TEK, TEKTIP1, TENM3, TEP1, TET2, TET3, TEX264, TFF3, TFPT, THOC7, THSD4, THSD7A, TIMM10, TIMM13, TIMM17B, TIMM8B, TIMP1, TLN1, TLR1, TMA7, TMC7, TMEM120A, TMEM141, TMEM147, TMEM156, TMEM158, TMEM160, TMEM184C, TMEM205, TMEM208, TMEM219, TMEM256, TMEM258, TMEM42, TMEM45A, TMEM54, TMEM81, TMEM88, TMPPE, TMSB10, TMSB4X, TMUB1, TNFAIP3, TNFRSF10A, TNFRSF10C, TNIK, TNKS, TNRC18, TNRC6A, TNS1, TNS3, TOMM6, TOMM7, TOP2A, TP53I13, TPI1, TPM2, TPR, TPRKB, TPRN, TRAM2, TRAPPC1, TRAPPC10, TRAPPC2B, TRAPPC2L, TRAPPC5, TRAPPC6A, TRERF1, TREX2, TRIM66, TRIM68, TRIO, TRIR, TRMT112, TRMU, TRPM7, TRRAP, TSFM, TSHZ1, TSPO, TSR3, TSSC4, TST, TSTD2, TTBK2, TTC28, TTC39C, TTF2, TTLL5, TTN, TTYH2, TUBA8, TUBB2B, TUT4, TUT7, TWF2, TXN, TXN2, TXNDC16, TXNDC17, TXNL4A, TYMP, UBA52, UBALD2, UBE2S, UBL5, UBR1, UBR2, UBR3, UBR4, UBR5, UBXN1, UBXN7, UCHL1, UGGT1, UHMK1, ULBP3, UNC13B, UNC5B, UPP1, UQCC2, UQCC3, UQCR10, UQCR11, UQCRB, UQCRC1, UQCRFS1, UQCRH, UQCRQ, USE1, USF3, USHBP1, USP24, USP32, USP34, USP53, USP54, USP9Y, UTP20, UTRN, UTY, UXT, VAMP5, VAMP8, VCAN, VCL, VEGFB, VGLL3, VHL, VKORC1, VPS13A, VPS13B, VPS13D, VPS28, VPS33B, VWA8, WDFY3, WDR18, WDR25, WDR27, WDR31, WDR46, WDR7, WDR74, WDR83, WDR83OS, WIPF2, WNK1, WRN, WWC2, WWC3, XIAP, XRN1, YAP1, YBEY, YY2, ZBTB16, ZBTB20, ZBTB38, ZBTB39, ZBTB40, ZBTB43, ZC3H13, ZC3HAV1L, ZCCHC2, ZDBF2, ZDHHC23, ZEB1, ZEB2, ZFC3H1, ZFHX3, ZFHX4, ZFP69B, ZFTA, ZFYVE26, ZGRF1, ZKSCAN1, ZKSCAN8, ZMIZ1, ZNF107, ZNF121, ZNF141, ZNF148, ZNF154, ZNF20, ZNF224, ZNF226, ZNF236, ZNF254, ZNF275, ZNF281, ZNF292, ZNF304, ZNF32, ZNF320, ZNF324B, ZNF358, ZNF41, ZNF417, ZNF428, ZNF430, ZNF441, ZNF462, ZNF468, ZNF469, ZNF492, ZNF507, ZNF510, ZNF518A, ZNF518B, ZNF524, ZNF532, ZNF550, ZNF551, ZNF567, ZNF579, ZNF581, ZNF587, ZNF593, ZNF608, ZNF609, ZNF611, ZNF618, ZNF621, ZNF626, ZNF667, ZNF677, ZNF678, ZNF699, ZNF704, ZNF709, ZNF724, ZNF737, ZNF778, ZNF791, ZNF81, ZNF827, ZNF841, ZNF844, ZNF85, ZNF862, ZNHIT1, ZNHIT2, ZNRD2, ZP3, ZRSR2, ZSCAN12, ZSCAN25, ZSCAN29, ZSWIM5, ZSWIM6, ZXDA, ZZEF1, ZZZ3

Column: 41392_2023_1556_MOESM2_ESM.xls-IgG_vs_S-RBD_2h-Symbol
Caption: S-RBD for 2-hour (acute exposure) or 24-hour (prolonged exposure). As seen in Supplementary Fig. 9–**1**  Supplementary Table 1
Genes (1855): AAMDC, AARSD1, AASS, ABCA6, ABCC2, ABCG2, ABHD2, ABI3BP, ACACA, ACACB, ACADS, ACER2, ACOT1, ADAMTS18, ADAMTS6, ADAMTS9, ADAMTSL1, ADAT1, ADCK5, ADCY6, ADCY7, ADGRA2, ADGRG6, ADGRL2, ADIRF, ADISSP, AFAP1, AFDN, AFF1, AFF4, AGO2, AGPAT2, AHCYL2, AHNAK, AHNAK2, AHR, AHRR, AKAP11, AKAP12, AKAP13, AKAP9, AKR1B10, AKR7A2, ALDH1A2, ALDH1L2, ALDOA, ALG10B, ALKBH7, ALMS1, ALPK3, ALYREF, AMER1, AMT, ANAPC1, ANAPC11, ANAPC15, ANK3, ANKIB1, ANKRD11, ANKRD12, ANKRD17, ANKRD20A1, ANKRD26, ANKRD33B, ANKRD36, ANKRD36C, ANKRD44, ANKRD50, ANO6, ANO8, ANP32B, ANTKMT, AP1S3, AP2S1, APAF1, APBB2, APC, APRT, AQR, AREL1, ARF5, ARFGEF1, ARFGEF2, ARFGEF3, ARHGAP11A, ARHGAP11B, ARHGAP21, ARHGAP31, ARHGAP32, ARHGAP5, ARHGEF10, ARHGEF11, ARHGEF12, ARHGEF17, ARHGEF6, ARID1A, ARID1B, ARID2, ARID4B, ARL10, ARL2, ARL3, ARL9, ARPC3, ARPC4, ASAH2, ASAP1, ASAP2, ASGR1, ASH1L, ASPM, ASPSCR1, ASXL2, ATAD2, ATAD2B, ATAD5, ATF7, ATM, ATOH8, ATOSA, ATOX1, ATP10D, ATP11A, ATP13A3, ATP2B4, ATP5F1D, ATP5F1E, ATP5IF1, ATP5MC1, ATP5MC2, ATP5ME, ATP5MF, ATP5MG, ATP5MJ, ATP5MK, ATP5PD, ATP5PF, ATP5PO, ATP6V0E1, ATP6V1F, ATP7A, ATP7B, ATP8B1, ATP9A, ATRX, ATXN1, ATXN1L, AURKAIP1, AXIN2, B3GALNT2, B3GAT3, B3GNT9, B4GALT6, BACC1, BAD, BAG1, BAHCC1, BANF1, BAX, BAZ1B, BAZ2A, BAZ2B, BBLN, BBS10, BBS4, BBX, BCAP31, BCL7C, BCL9, BCL9L, BDP1, BEX3, BICRAL, BIRC6, BLOC1S1, BLTP1, BLTP3A, BLVRB, BMP2K, BMPR2, BOD1L1, BOP1, BORCS6, BPTF, BRCA1, BRCA2, BRD10, BRI3, BRMS1, BRPF3, BRWD3, BST2, BTAF1, BTBD19, BTBD7, BTF3, BUD23, BUD31, C11orf96, C11orf98, C12orf57, C19orf25, C19orf53, C1orf122, C2CD4B, C8orf82, C8orf88, C9orf72, CA12, CACNA2D4, CACNG8, CALCRL, CAMSAP2, CAPG, CAPS, CASP8AP2, CASTOR2, CBL, CBR3, CCDC107, CCDC12, CCDC124, CCDC142, CCDC144A, CCDC167, CCDC186, CCDC28A, CCDC28B, CCDC39, CCDC85A, CCDC85B, CCDC88A, CCDC88B, CCDC93, CCM2, CCNE2, CCNK, CCNQ, CCS, CD109, CD320, CD63, CD79B, CD81, CD93, CD99, CDC26, CDC34, CDC42BPA, CDC42BPB, CDC42EP2, CDC42EP5, CDK12, CDK19, CDK2AP2, CDKL1, CDKL5, CEBPB, CELF2, CELSR1, CELSR2, CENPF, CENPI, CENPV, CENPW, CENPX, CEP135, CEP170, CEP192, CEP295, CEP350, CEP85L, CERS1, CERS6, CETN2, CETN3, CFAP58, CFDP1, CGNL1, CHCHD1, CHCHD10, CHCHD2, CHCHD5, CHD1, CHD2, CHD6, CHD7, CHD8, CHD9, CHLSN, CHM, CHMP2A, CHMP6, CHSY3, CIAO2B, CIB1, CIDEA, CINP, CISD1, CISD3, CIT, CKAP5, CLCN5, CLEC11A, CLEC2B, CLIP1, CLMB, CLN3, CLOCK, CLSPN, CLTA, CLTB, CMC1, CMC4, CMIP, CNTNAP1, CNTNAP3C, CNTRL, COA3, COA6, COL27A1, COL4A1, COL4A5, COMMD1, COMMD4, COMMD6, COMMD7, COPE, COPRS, COPS9, COPZ2, COQ4, COX14, COX16, COX4I1, COX5A, COX5B, COX6A1, COX6B1, COX6C, COX7A1, COX7A2, COX7B, COX7C, COX8A, COXFA4, CPEB4, CPLANE1, CRACD, CRAMP1, CREB3L4, CREB5, CREBBP, CRIM1, CRYBG3, CSKMT, CSNK2A3, CSNK2B, CST2, CST3, CTNND1, CTSF, CTU1, CUEDC2, CUTA, CYBA, CYSTM1, DAD1, DAGLA, DBI, DBT, DCAF1, DCHS1, DCLRE1A, DCTN3, DCTPP1, DCXR, DDR2, DDRGK1, DEMA1, DENND1B, DENND4A, DENND4C, DENND5A, DEPDC5, DGCR6, DGCR6L, DHRS3, DHRS4, DHRS4L2, DICER1, DIP2A, DIP2B, DIXDC1, DLG5, DMAC1, DMAP1, DMXL1, DMXL2, DNAH1, DNAJC13, DNAJC17, DNAJC25-GNG10, DNASE1, DNHD1, DNLZ, DNPH1, DOCK1, DOCK10, DOCK4, DOCK5, DOCK7, DOCK9, DOP1A, DOP1B, DPCD, DPM2, DPM3, DPP4, DPP8, DPY30, DRAP1, DST, DTYMK, DUS2, DUSP23, DYNC1H1, DYNC2H1, DYNLRB1, E2F7, E2F8, EBP, EBPL, ECHS1, ECI1, ECSIT, EDA2R, EDEM3, EDF1, EDRF1, EEF1AKMT4, EEF1B2, EEF1D, EFNA4, EFNA5, EFR3A, EGFR, EID3, EIF1AY, EIF2AK3, EIF3G, EIF3K, EIF3M, EIF4EBP1, EIF4G3, ELF1, ELOB, ELOF1, EMC9, EMILIN2, EML1, EMP3, EMSY, ENAH, ENDOG, ENKD1, ENTPD5, ENTPD7, EOLA1, EP300, EP400, EPB41L2, EPB41L4A, EPC1, EPG5, ERAP1, ERBIN, ERC1, ERCC4, ERCC6L2, ERV3-1, ESPL1, ETFB, EVA1B, EVC, EXOSC4, EXOSC5, EXOSC7, F12, FAAP20, FABP5, FAHD2B, FAM131B, FAM13B, FAM167B, FAM174A, FAM174C, FAM193A, FAM229B, FAM50A, FAM86B2, FAM89B, FAN1, FAT4, FAU, FBL, FBN1, FBXL13, FBXL14, FBXL15, FBXL18, FBXO11, FBXW8, FDX1, FDX2, FDXR, FER, FERMT1, FGD6, FGF14, FIBP, FILIP1L, FIS1, FKBP2, FKBP3, FKBP8, FKBPL, FKTN, FLT1, FMC1, FMNL2, FN1, FN3K, FNDC3A, FNIP2, FOXN3, FRMD3, FRS2, FRYL, FSIP1, FTH1, FTL, FUOM, FXN, FXYD5, FYCO1, G0S2, GAB1, GABARAP, GABBR1, GABRE, GADD45GIP1, GALK1, GAMT, GAPDHS, GARRE1, GCC2, GCOM1, GCSH, GEMIN6, GEMIN7, GIPC1, GLRX2, GMDS, GMFG, GMPR, GNB2, GNG11, GNG5, GNL3L, GNPTAB, GOLIM4, GPAM, GPATCH2L, GPATCH3, GPATCH8, GPS2, GPX1, GPX4, GRAMD1B, GSDMD, GSE1, GSTM3, GSTO1, GSTP1, GSTZ1, GTF2A2, GTF2H5, GTF3C6, GUCY1A2, GUK1, H1-10, H1-2, H2AC18, H2AC19, H2AC20, H2AJ, H2BC9, HAGHL, HASPIN, HAUS7, HCFC1R1, HDAC4, HDAC9, HDDC3, HDGFL2, HEATR5A, HEATR5B, HEBP2, HECTD1, HECTD4, HECW2, HEG1, HELZ, HERC1, HERC2, HERC3, HIGD2A, HIKESHI, HINT2, HIP1, HIPK1, HIPK2, HIVEP1, HIVEP2, HIVEP3, HLA-A, HLA-B, HLA-DPB1, HMBS, HMCN1, HMGN2, HMGN3, HOMER1, HOMER3, HRAS, HSD17B10, HSPB1, HSPBP1, HSPE1, HSPG2, HTR1B, HUWE1, HYI, ICAM3, ICE1, ID1, IFI27, IFI27L1, IFI27L2, IFI6, IFITM3, IFT25, IFT43, IFTAP, IGF2BP3, IGF2R, IGFBP6, IGFLR1, IKZF4, IL18BP, IL1R1, IL31RA, IL32, IL6ST, IL7R, INAFM1, INCENP, INKA1, INPP4B, INSYN2B, INVS, IPO7, IQGAP1, IQGAP3, IRAK3, IREB2, ISG15, ISG20, ISOC2, ITGA2, ITGAE, ITGAV, ITGB1BP1, ITGB3, ITGBL1, ITPA, ITPR2, ITPR3, ITSN2, JMJD1C, JMJD4, JMY, JOSD2, JPT1, JRK, JTB, JUND, KALRN, KANK1, KAT6A, KAT6B, KCNJ2, KCNN3, KDM1B, KDM2A, KDM3B, KDM6B, KDR, KHK, KIAA0586, KIAA1217, KIAA1549, KIAA1549L, KIAA1671, KIAA1958, KIDINS220, KIF14, KIF16B, KIF20B, KIF21A, KIF21B, KIF24, KIF27, KIF3A, KIF5B, KIRREL1, KLF12, KLF13, KLF7, KLHL11, KLHL20, KLHL27, KLHL8, KMT2A, KMT2B, KMT2C, KMT2D, KMT2E, KNL1, KPTN, KRABD1, KREMEN1, KRIT1, KRT18, KRTCAP2, KSR2, LAGE3, LAMA3, LAMA5, LAMC1, LAMTOR2, LAMTOR4, LATS2, LDLR, LDLRAD2, LENG8, LGALS1, LGALS9, LHX4, LIFR, LIN37, LIN7B, LMAN2, LMLN, LMO7, LMTK2, LONRF3, LPCAT3, LPGAT1, LRBA, LRIG3, LRP1, LRP4, LRP6, LRRC37A2, LRRC45, LRRC8B, LRRK1, LSM3, LSM4, LSM5, LSM7, LSM8, LTBP2, LUZP1, LY6E, LY6G5C, LY75, LY96, LYSET, LYSMD2, LYST, MACF1, MACROD1, MAD1L1, MAGED4, MAGI1, MAGI3, MAGOHB, MALSU1, MAMDC4, MAML2, MAML3, MAN1A1, MAN1A2, MAN2A1, MAN2A2, MANEA, MANF, MAP1LC3A, MAP2K2, MAP3K1, MAPK12, MARCKS, MARF1, MAST4, MBD5, MBLAC1, MCRIP1, MCRIP2, MDC1, MDH2, MDK, MDN1, MEA1, MED1, MED12, MED13L, MED14, MED27, METRN, METTL18, METTL26, METTL5, MFAP3, MGA, MGMT, MGP, MIB1, MICAL2, MICAL3, MICOS10, MICOS10-NBL1, MICOS13, MID2, MIEN1, MIF, MIIP, MINAR1, MINDY2, MIS18BP1, MISO1, MIX23, MKI67, MKKS, MLIP, MLST8, MMAB, MME, MMP24, MMRN1, MNMIP1, MORN2, MORN3, MOSPD3, MPDZ, MPG, MPHOSPH9, MPND, MPST, MRC1, MRPL11, MRPL12, MRPL14, MRPL2, MRPL20, MRPL21, MRPL23, MRPL24, MRPL27, MRPL28, MRPL33, MRPL40, MRPL41, MRPL47, MRPL48, MRPL51, MRPL52, MRPL53, MRPL54, MRPL55, MRPS12, MRPS17, MRPS18A, MRPS18C, MRPS21, MRPS24, MRPS28, MRPS34, MRPS6, MSN, MSRA, MSRB2, MT-ATP6, MT-ATP8, MT-CYB, MT-ND4, MT-ND4L, MT-ND5, MT1E, MT1M, MT1X, MT2A, MTCL1, MTCL2, MTF1, MTG1, MTOR, MTRES1, MVB12A, MVD, MYCBP2, MYDGF, MYH10, MYL6, MYL6B, MYL9, MYLK4, MYO10, MYO1E, MYO5A, MYO9A, MYOF, MYRF, MYSM1, MZT2A, MZT2B, N4BP2, NAA10, NAA38, NACAD, NANS, NAT14, NAV1, NAV2, NAV3, NAXE, NBEA, NBEAL1, NBPF12, NBPF26, NCAPD3, NCAPH2, NCKAP5, NCOA1, NCOA2, NCOA3, NCOR1, NCR3LG1, NDUFA1, NDUFA11, NDUFA13, NDUFA2, NDUFA3, NDUFA6, NDUFA8, NDUFAB1, NDUFAF4, NDUFAF8, NDUFB1, NDUFB10, NDUFB11, NDUFB2, NDUFB5, NDUFB6, NDUFB7, NDUFB8, NDUFB9, NDUFC1, NDUFC2, NDUFS3, NDUFS4, NDUFS5, NDUFS6, NDUFS7, NDUFS8, NDUFV1, NEDD8, NELFE, NENF, NEU3, NF1, NFAT5, NFATC2, NFKBIE, NHLRC1, NHP2, NHSL2, NIBAN1, NICN1, NICOL1, NID1, NID2, NIN, NIPAL2, NIPBL, NKTR, NLGN1, NMB, NME1, NME1-NME2, NME2, NME3, NNMT, NOC4L, NOL3, NOP10, NOP53, NOS1AP, NOSIP, NOTCH2, NPHP1, NPHP3, NPIPA3, NPIPB12, NPIPB5, NPM3, NR1H3, NR2C2, NR2F6, NRBP2, NRG3, NRGN, NRIP1, NRXN3, NSD1, NSD2, NSMCE1, NSUN5, NT5C, NTHL1, NTMT1, NTPCR, NUBP2, NUDC, NUDT1, NUDT14, NUDT16L1, NUDT18, NUDT2, NUDT22, NUDT8, NUP153, NUP160, NUPR1, OAS3, OBSCN, OCEL1, OCIAD2, OLAH, OPN1SW, ORMDL2, OSBPL11, OSBPL8, OST4, OTUD1, OTUD4, OVCA2, P2RY1, P2RY11, PABPC1L, PACSIN3, PAFAH1B3, PALM2AKAP2, PAM16, PAOX, PARD3B, PARP14, PARP4, PATL1, PAXX, PBDC1, PBX1, PCDH17, PCDHAC2, PCDHGA11, PCDHGA8, PCDHGB4, PCDHGB7, PCF11, PCNT, PCNX1, PDE10A, PDPK1, PDPR, PEAK1, PEAR1, PEG10, PES1, PET100, PEX16, PEX39, PFDN4, PFDN5, PFN1, PGAP3, PGLS, PHC3, PHEX, PHF2, PHF3, PHF6, PHF8, PHLDA3, PHLPP2, PHPT1, PHYH, PHYHIP, PIERCE1, PIEZO2, PIH1D1, PIK3C2A, PIK3CG, PIK3R1, PIKFYVE, PIN1, PIN4, PITPNM2, PITPNM3, PJA2, PKD1, PKHD1L1, PKN1, PLCXD3, PLEC, PLEKHA5, PLEKHG1, PLEKHG2, PLEKHJ1, PLEKHM3, PLLP, PLPP2, PLXNA1, PLXNA2, PLXNA3, PLXNA4, PMF1, PMVK, PODXL, POFUT4, POLE4, POLK, POLR2A, POLR2F, POLR2I, POLR2J, POLR2J3, POLR2L, POLR3K, POMK, POMP, POMZP3, POP5, POP7, POU2F1, POU4F1, PPAN, PPFIA1, PPFIA3, PPFIBP1, PPIB, PPIP5K1, PPP1R12A, PPP1R14B, PPP1R16B, PPP1R35, PPP1R7, PPP4C, PRADC1, PRDM10, PRDM2, PRDM8, PRDX1, PRDX4, PRDX5, PRICKLE2, PRKCA, PRKCE, PRKDC, PROSER3, PRR11, PRR14L, PRR29, PRR5, PRR7, PRRC2C, PRSS3, PRTG, PSD3, PSENEN, PSMA2, PSMA4, PSMA5, PSMA7, PSMB1, PSMB10, PSMB3, PSMB4, PSMB6, PSMB9, PSMC5, PSMD13, PSMD9, PSME1, PSME2, PSMG3, PSTK, PTAR1, PTDSS2, PTGES2, PTGIR, PTMS, PTOV1, PTPN11, PTPN13, PTPN14, PTPRB, PTPRF, PTPRG, PTPRM, PTPRS, PTRHD1, PTTG1, PUS10, PXDN, PYCARD, PYGO1, QSER1, R3HCC1, R3HDM2, RAB30, RAB32, RAB34, RAB5IF, RABAC1, RAD50, RAD54L2, RAET1G, RAI1, RALGAPA1, RALGAPA2, RAMP2, RANBP1, RANGRF, RAPGEF1, RAPGEF2, RAPGEF5, RAPGEF6, RAPH1, RASAL2, RASSF7, RASSF8, RBBP6, RBIS, RBL2, RBM12B, RBM15, RBM42, RBPMS, RBX1, RC3H2, RCN3, REEP6, REL, RELL1, REV3L, RFNG, RFXANK, RGCC, RGL4, RGPD4, RGPD5, RGPD8, RGS7BP, RHBDD3, RHEBL1, RHOC, RHOD, RIC1, RICTOR, RIN1, RNASE1, RNASEH2A, RNASEH2C, RNASEK, RNF113A, RNF144A, RNF169, RNF181, RNF208, RNF213, RNF44, ROBO3, ROCK1, ROCK2, ROM1, ROMO1, RORA, RPL11, RPL13, RPL13A, RPL17, RPL17-C18orf32, RPL18, RPL18A, RPL19, RPL21, RPL22, RPL22L1, RPL23, RPL23A, RPL24, RPL27, RPL27A, RPL28, RPL29, RPL30, RPL31, RPL32, RPL34, RPL35, RPL35A, RPL36, RPL36A, RPL36AL, RPL37, RPL37A, RPL38, RPL39, RPL39L, RPL41, RPL7, RPL8, RPL9, RPLP1, RPLP2, RPP25L, RPS10, RPS10-NUDT3, RPS11, RPS12, RPS13, RPS14, RPS15, RPS15A, RPS16, RPS17, RPS18, RPS19, RPS19BP1, RPS20, RPS21, RPS23, RPS24, RPS25, RPS26, RPS27, RPS27A, RPS28, RPS29, RPS3, RPS3A, RPS4Y1, RPS5, RPS6KA3, RPS8, RPS9, RPSA, RPUSD1, RREB1, RRP1, RRP36, RRP7A, RSF1, RTL6, RTN4IP1, RTRAF, RWDD1, S100A10, S100A11, S100A13, S100A16, S100A6, S1PR3, SAC3D1, SACS, SAMD10, SAMD4B, SAMD9, SAMD9L, SAP30, SARM1, SARNP, SASH1, SAT2, SATB1, SBF2, SCAND1, SCML2, SCN8A, SCRN1, SDF2L1, SDSL, SEC11C, SEC16B, SEC24B, SEC31B, SEC61B, SEC61G, SECISBP2L, SELE, SELENOH, SELENOM, SELENOW, SEM1, SEMA4G, SERF2, SERGEF, SERPINB6, SERTAD1, SETD1B, SETD2, SETD5, SETD7, SETX, SF3B5, SF3B6, SGF29, SH3BGRL3, SH3TC2, SHANK1, SHANK3, SHPRH, SHROOM4, SIGIRR, SIL1, SIPA1L1, SIPA1L3, SKIC3, SLC12A6, SLC23A2, SLC25A33, SLC26A1, SLC27A5, SLC33A2, SLC36A1, SLC39A10, SLC39A4, SLC46A1, SLC4A7, SLC4A8, SLC6A6, SLC7A1, SLC7A11, SLFN13, SLFN5, SLIRP, SLIT2, SLX4, SLX9, SMAD1, SMAD9, SMARCC2, SMC1A, SMC2, SMC4, SMC5, SMCHD1, SMCR8, SMDT1, SMG1, SMIM29, SNCG, SNED1, SNF8, SNRNP200, SNRNP25, SNRPB, SNRPC, SNRPD1, SNRPD2, SNRPE, SNRPF, SNTA1, SNX13, SNX22, SNX29, SOCS7, SOD1, SON, SORT1, SOS1, SOX18, SPACDR, SPAG7, SPAG9, SPATA13, SPATA24, SPATA6L, SPATC1L, SPC24, SPEN, SPESP1, SPG11, SPINT1, SPRED2, SPRN, SPRY3, SPTBN1, SRA1, SRCAP, SRGAP1, SRGAP2B, SRM, SRRD, SRRM2, SS18L2, SSH1, SSNA1, SSR4, SSU72, ST20-MTHFS, ST3GAL1, ST6GALNAC6, STAG3, STAP2, STARD10, STARD9, STAT2, STC1, STIL, STK32C, STK36, STMP1, STRIP2, STRN, STUB1, STX17, STX8, SUMO1, SURF1, SURF2, SVBP, SVIL, SWI5, SYNC, SYNE1, SYNE2, SYNE3, SYNGAP1, SYNJ1, TACC1, TAF1, TAF4B, TALDO1, TANC1, TAOK1, TAOK3, TASOR2, TBC1D2B, TBCA, TBCE, TBCK, TCERG1, TCF12, TCF20, TCF4, TCP11L2, TEAD1, TEDC1, TEK, TEKTIP1, TENM3, TEP1, TET2, TET3, TEX264, TFF3, TFPT, THOC7, THSD4, THSD7A, TIMM10, TIMM13, TIMM17B, TIMM8B, TIMP1, TLN1, TLR1, TMA7, TMC7, TMEM120A, TMEM141, TMEM147, TMEM156, TMEM158, TMEM160, TMEM184C, TMEM205, TMEM208, TMEM219, TMEM256, TMEM258, TMEM42, TMEM45A, TMEM54, TMEM81, TMEM88, TMPPE, TMSB10, TMSB4X, TMUB1, TNFAIP3, TNFRSF10A, TNFRSF10C, TNIK, TNKS, TNRC18, TNRC6A, TNS1, TNS3, TOMM6, TOMM7, TOP2A, TP53I13, TPI1, TPM2, TPR, TPRKB, TPRN, TRAM2, TRAPPC1, TRAPPC10, TRAPPC2B, TRAPPC2L, TRAPPC5, TRAPPC6A, TRERF1, TREX2, TRIM66, TRIM68, TRIO, TRIR, TRMT112, TRMU, TRPM7, TRRAP, TSFM, TSHZ1, TSPO, TSR3, TSSC4, TST, TSTD2, TTBK2, TTC28, TTC39C, TTF2, TTLL5, TTN, TTYH2, TUBA8, TUBB2B, TUT4, TUT7, TWF2, TXN, TXN2, TXNDC16, TXNDC17, TXNL4A, TYMP, UBA52, UBALD2, UBE2S, UBL5, UBR1, UBR2, UBR3, UBR4, UBR5, UBXN1, UBXN7, UCHL1, UGGT1, UHMK1, ULBP3, UNC13B, UNC5B, UPP1, UQCC2, UQCC3, UQCR10, UQCR11, UQCRB, UQCRC1, UQCRFS1, UQCRH, UQCRQ, USE1, USF3, USHBP1, USP24, USP32, USP34, USP53, USP54, USP9Y, UTP20, UTRN, UTY, UXT, VAMP5, VAMP8, VCAN, VCL, VEGFB, VGLL3, VHL, VKORC1, VPS13A, VPS13B, VPS13D, VPS28, VPS33B, VWA8, WDFY3, WDR18, WDR25, WDR27, WDR31, WDR46, WDR7, WDR74, WDR83, WDR83OS, WIPF2, WNK1, WRN, WWC2, WWC3, XIAP, XRN1, YAP1, YBEY, YY2, ZBTB16, ZBTB20, ZBTB38, ZBTB39, ZBTB40, ZBTB43, ZC3H13, ZC3HAV1L, ZCCHC2, ZDBF2, ZDHHC23, ZEB1, ZEB2, ZFC3H1, ZFHX3, ZFHX4, ZFP69B, ZFTA, ZFYVE26, ZGRF1, ZKSCAN1, ZKSCAN8, ZMIZ1, ZNF107, ZNF117, ZNF121, ZNF141, ZNF148, ZNF154, ZNF20, ZNF224, ZNF226, ZNF236, ZNF254, ZNF275, ZNF281, ZNF292, ZNF304, ZNF32, ZNF320, ZNF324B, ZNF358, ZNF41, ZNF417, ZNF428, ZNF430, ZNF441, ZNF462, ZNF468, ZNF469, ZNF492, ZNF507, ZNF510, ZNF518A, ZNF518B, ZNF524, ZNF532, ZNF550, ZNF551, ZNF567, ZNF579, ZNF581, ZNF587, ZNF593, ZNF608, ZNF609, ZNF611, ZNF618, ZNF621, ZNF626, ZNF667, ZNF677, ZNF678, ZNF699, ZNF704, ZNF709, ZNF724, ZNF737, ZNF778, ZNF791, ZNF81, ZNF827, ZNF841, ZNF844, ZNF85, ZNF862, ZNHIT1, ZNHIT2, ZNRD2, ZP3, ZRSR2, ZSCAN12, ZSCAN25, ZSCAN29, ZSWIM5, ZSWIM6, ZXDA, ZZEF1
